Source: Rummagene, which extracts columns of genes from supplementary tables. Genes are given as human symbols even where the study used another organism, and not in the table's order.

Genes (1744): A2M A2ML1 AASS ABAT ABCA1 ABCA4 ABCB6 ABCC2 ABCC5 ABCC9 ABCG5 ACACB ACAD10 ACADL ACBD5 ACP4 ACSL3 ACTN1 ACTN3 ACTR2 ACVR1B ADAM12 ADAM7 ADAMTS10 ADAMTS16 ADAMTS17 ADAMTS20 ADAMTSL1 ADARB1 ADCY2 ADCY7 ADCYAP1R1 ADGRL3 ADIPOQ ADK ADNP2 ADSS2 AFF1 AFF2 AFG1L AGBL2 AGBL4 AGMO AGO3 AGRN AGTR1 AGTRAP AHCYL1 AIMP1 AJAP1 AK7 AKAP13 ALDH1A2 ALG13 ALKAL1 ALKBH8 ALMS1 ALOX12 ALX1 AMPH ANAPC1 ANAPC7 ANGPT1 ANK2 ANKMY2 ANKRD13D ANKRD2 ANKRD27 ANKRD28 ANKRD35 ANKRD52 ANKS1B ANO8 ANTXR1 ANXA10 AP1G1 AP1S3 AP5B1 APAF1 APOB APOF APOH APPBP2 AR ARHGAP15 ARHGAP18 ARHGAP21 ARHGAP32 ARHGAP4 ARHGAP8 ARHGEF12 ARHGEF25 ARHGEF7 ARID4A ARL10 ARL4C ARMC2 ARMC5 ARMC9 ARNT2 ARPC2 ARPP19 ARRDC4 ARSG ART3 ARTN ARX ASAH2 ASAP1 ASAP2 ASB17 ASCC3 ASH2L ASPHD2 ASPM ASZ1 ATF2 ATG13 ATG16L1 ATG2B ATG3 ATG4B ATG7 ATL1 ATL3 ATP10A ATP10B ATP1A4 ATP1B4 ATP2B2 ATP2B3 ATP2B4 ATP2C1 ATP5F1B ATP5F1C ATP6V0A1 ATP6V1D ATP8A2 ATP9B ATR ATRN ATXN10 AURKC AUTS2 AVEN AVIL AZI2 B3GALNT2 B3GLCT B3GNT5 B4GALT1 B4GALT4 BAD BAHCC1 BAIAP2 BAIAP2L1 BBS2 BBS4 BCAS3 BCKDHA BCL2L10 BCO1 BCO2 BECN1 BEND7 BEST1 BICD1 BIRC3 BLTP3A BMP5 BNC2 BOD1L1 BOLA2 BPIFA1 BPTF BRCA2 BRDT BRIP1 BRIX1 BSN BTAF1 BTBD1 BTD BTNL2 BUD13 C1QTNF4 C2CD3 C6 CABYR CACNA1D CACNA1E CACNA1G CACNA2D3 CACNG2 CAD CADPS2 CALCA CALCOCO1 CAMK1D CAMK2B CAMK2G CAMKK1 CAPN1 CAPN3 CAPN7 CAPN8 CARF CARMIL1 CARMIL2 CASK CASP3 CASS4 CBL CC2D1A CC2D2A CCDC110 CCDC177 CCDC178 CCDC18 CCDC187 CCDC24 CCDC43 CCDC59 CCDC68 CCDC80 CCDC93 CCIN CCL25 CCL3 CCNB2 CCNG2 CCNY CCR5 CCSER1 CCZ1 CD109 CD163 CD177 CD2 CD274 CD300C CD36 CD93 CDC42BPA CDC42BPB CDC42EP3 CDCA7 CDH12 CDH2 CDH26 CDHR2 CDK12 CDK13 CDK14 CDK5 CDK7 CDKAL1 CDKL2 CDKN2C CDS2 CEACAM5 CELA3B CELF2 CELSR1 CENPC CENPE CEP126 CEP290 CEP350 CEP85 CEP89 CERS3 CES4A CFAP36 CFAP43 CFAP44 CFAP46 CFAP61 CFAP77 CFTR CGA CHAMP1 CHD1 CHD4 CHD5 CHL1 CHRD CHRNA10 CIAO3 CIMAP1D CIPC CIT CKAP2L CKM CLASP1 CLEC16A CLGN CLIP2 CMSS1 CMYA5 CNFN CNGB3 CNKSR2 CNOT4 CNOT6L CNTLN CNTN3 COG3 COG4 COG5 COL13A1 COL14A1 COL16A1 COL17A1 COL19A1 COL25A1 COL4A1 COL4A5 COL5A1 COL6A5 COLGALT2 COLQ COPB2 COPS3 COPS8 COTL1 CPA3 CPB2 CPED1 CPLX4 CPNE8 CPS1 CPSF1 CRACR2A CRB2 CREB3 CRELD2 CRISP3 CRISPLD2 CRPPA CRTC3 CRYBA1 CRYBG1 CSF2RA CSGALNACT2 CSMD1 CSMD3 CSNK1G3 CSRNP3 CST3 CSTF3 CTDP1 CTSZ CUBN CUL4B CUX1 CWF19L2 CXADR CYFIP1 CYP19A1 CYP20A1 CYP26A1 CYRIB CYTH4 CYYR1 DAAM1 DAB1 DAB2 DACH1 DACH2 DAP3 DAW1 DAXX DBX1 DCAF10 DCAF12L1 DCBLD2 DCDC2C DDIT4L DDX24 DEK DENND4A DENND4C DENND6A DEPDC1B DEPTOR DGKB DGKH DHRS2 DHRS3 DHX36 DHX38 DICER1 DIO3 DIP2C DIRAS2 DIS3L2 DISP3 DLC1 DLG1 DLG2 DMBX1 DMD DMKN DMXL2 DNAH10 DNAH11 DNAH17 DNAH5 DNAH6 DNAH8 DNAJB1 DNAJC10 DNAJC3 DNAJC7 DNAL1 DND1 DNMT3B DOCK1 DOCK10 DOCK2 DOCK4 DOCK7 DOK5 DOP1A DPCD DPEP2 DPF1 DPP10 DPP4 DPP6 DPYS DRC11 DRD2 DROSHA DRP2 DSC1 DSCAM DSE DSG4 DST DUS1L DUSP12 DUSP15 DUSP29 DVL1 DYM DYNC1H1 DYNC1I1 DYNC2I1 DYRK2 DYSF DZIP1 E2F6 EBF1 EBF3 EBF4 EDEM3 EDNRA EFCAB14 EFCAB5 EFEMP2 EFHB EFHC2 EFTUD2 EGLN1 EHBP1 EIF1AX EIF2AK4 EIF3E EIF3H EIF3L EIF4A1 EIF4G2 EIF5B ELAVL2 ELMO1 ELOVL2 ELOVL4 EMB EML5 EML6 EMP1 EMSY ENKUR ENPEP ENPP3 ENTPD6 EPB41L4A EPB41L4B EPGN EPHA4 EPHA6 EPHA8 EPHX3 EPPK1 EPS8 EQTN ERBIN ERCC6 ERICH3 ERICH6 ERLEC1 ERMAP ESRRG ESYT2 ETFA EXOC1 EXOSC10 EZH1 EZR F5 FABP9 FAF1 FAH FAM133B FAM13C FAM170A FAM171A2 FAM186B FAM240B FAN1 FANCB FANCL FAP FARP1 FARSB FASTKD1 FAT1 FAT2 FAT3 FAT4 FBLN1 FBXL14 FBXL4 FBXO10 FBXO11 FBXO15 FBXO24 FBXO3 FBXO33 FBXO4 FBXW2 FBXW8 FCHO2 FCRL6 FERMT1 FEZF1 FFAR4 FGD6 FHDC1 FHIP2B FHIT FIG4 FLII FLOT1 FLT3 FMN1 FNDC3A FNDC3B FOCAD FOXL1 FOXO4 FRA10AC1 FREM1 FRK FRMD4A FRMD5 FRRS1 FRY FSCB FTSJ3 FZD6 GABBR1 GABRA5 GABRG2 GABRQ GABRR3 GADL1 GAL GALC GALK1 GALNT11 GALNT13 GALNT17 GANC GAPVD1 GARIN5B GAS2 GBA2 GBP2 GC GCA GDAP1 GDF5 GDI2 GFRA2 GGTA1 GHR GIMAP8 GLE1 GLIPR1L1 GLYCTK GMEB2 GNAT3 GNB4 GNG10 GNG2 GNL3L GOLGA4 GOLIM4 GOLT1B GORASP2 GPATCH1 GPATCH2L GPBP1 GPC1 GPCPD1 GPM6A GPR101 GPR149 GPR52 GPRASP1 GPSM1 GRHL2 GRID2 GRIK3 GRIN1 GRIN3A GRIP1 GRK2 GRM1 GRM3 GRXCR1 GSDMC GSK3B GSX2 GTF3C1 GUCY1A2 GYS2 H2BC14 H3C4 HACD2 HACE1 HADHA HAMP HAPLN1 HDAC1 HDAC6 HDLBP HECTD4 HEG1 HEMK2 HEPACAM HEPACAM2 HERC1 HERC2 HERC4 HESX1 HEXB HEXIM1 HEYL HFE HGD HGF HHIP HIVEP2 HK1 HLTF HLX HMCN1 HMGB1 HMGCL HMGXB4 HMMR HMOX1 HMX1 HNRNPH1 HNRNPM HPS5 HPS6 HPSE2 HSD17B7 HSPA5 HTATSF1 HTR1F HUNK HUWE1 HYDIN HYLS1 IARS1 ICA1 IDH3A IDH3B IFI44 IFT172 IFT27 IFT38 IFT54 IGF1R IGFBP5 IGFBP7 IGFBPL1 IGSF11 IGSF3 IGSF8 IKBKB IL12A IL13 IL1RAPL1 IL1RAPL2 IL24 IL36B IL7R IMPDH2 IMPG2 INPP4A INPP5D INSIG2 INTS10 INTS2 IPMK IQGAP3 IRF2 IRX6 ISYNA1 ITGA11 ITGA5 ITGA7 ITGA8 ITGAL ITGB3 ITPK1 ITPR2 ITSN2 IZUMO3 JAM3 JMJD8 KAT6B KCNA2 KCNB2 KCNH8 KCNJ12 KCNK12 KCNK16 KCNK5 KCNQ3 KCNU1 KDM1B KDM2B KDM3A KGD4 KIF11 KIF14 KIF1B KIF1C KIF2A KIF5C KIF6 KIFAP3 KIN KIRREL2 KL KLC3 KLHDC10 KLHDC8A KLHL10 KLHL23 KLHL24 KLK1 KLRC1 KMO KMT2D KNG1 KPNA4 KRT14 KRT25 KRT71 KRT73 KTN1 KY LAMA1 LAMA4 LAMA5 LAMB2 LAMP2 LAMP5 LARGE1 LATS1 LDAF1 LENG8 LEPR LETM1 LGI2 LGI4 LGR4 LGR5 LHCGR LHFPL6 LHX9 LIFR LIMA1 LIMCH1 LIN54 LIN7A LIN9 LIPI LIPM LMBR1L LMO4 LMTK2 LNPEP LOX LPCAT2 LPIN1 LRBA LRCH2 LRFN5 LRGUK LRIG3 LRIT2 LRP10 LRP12 LRP1B LRP2 LRP4 LRPPRC LRRC1 LRRC23 LRRC31 LRRC34 LRRC38 LRRC4C LRRC8D LRRD1 LRRIQ1 LRRK2 LTF LUZP2 LVRN LY6E LYN LYZL1 MAB21L2 MACF1 MAFG MAGEA8 MAGEE1 MAGI2 MAN1C1 MAP2 MAP3K15 MAP3K7 MAP4K4 MAP7D2 MAP7D3 MARCHF10 MARF1 MARK4 MATR3 MBNL1 MCCC1 MCFD2 MCM2 MCM9 MCMBP MCRS1 MCTP1 MCTP2 MCU MED1 MED14 MED21 MEGF10 MEGF9 MEP1A METAP1D MFN1 MFNG MGAT4A MGAT4C MGAT4D MICAL2 MICALL1 MICALL2 MKI67 MKLN1 MKS1 MLIP MLLT3 MLXIP MMP17 MMP28 MMP8 MOK MORC3 MORF4L1 MOXD1 MPDZ MPP4 MPP7 MRC1 MRM3 MRO MROH2A MROH2B MRPL40 MRPS11 MRPS18A MRPS22 MRPS27 MRPS5 MSANTD4 MSH2 MSH3 MSI2 MSL1 MSRB1 MTA1 MTA3 MTCL3 MTERF3 MTF1 MTHFD1L MTIF3 MTMR12 MTMR6 MTSS1 MTUS2 MUC1 MUC13 MUC19 MUC2 MUC5AC MUC6 MVP MYADM MYBPC2 MYEF2 MYH13 MYH7B MYO10 MYO15A MYO19 MYO1H MYO3B MYO5B MYO9A NAA35 NAGK NARF NASP NAV3 NBEA NCAM1 NCAM2 NCAN NCF2 NCKAP5 NCOA6 NCOR2 NCS1 NDRG1 NDUFA9 NDUFB4 NDUFC2 NECTIN3 NEK2 NEK3 NEMF NEO1 NETO2 NEXN NFIX NFKB2 NFYB NGF NGLY1 NHLH2 NIPBL NIT2 NKRF NKX2-3 NLRP12 NLRP14 NLRP6 NME9 NMT1 NMUR2 NOA1 NOL12 NOL4L NOLC1 NOXRED1 NPAT NPEPPS NPHS1 NPL NPR3 NPTN NPY1R NR1D1 NRCAM NRIP2 NSD1 NSMCE2 NSUN2 NSUN5 NT5C3A NTN4 NUCB2 NUCKS1 NUDT22 NUDT9 NUP160 NUP210L NUP42 NUP58 NUP93 NXNL2 OBI1 OBSCN OBSL1 ODAD3 OFD1 OGFRL1 OGG1 OGN OIT3 OLFM3 OLFM4 ONECUT3 OOSP3 OPHN1 OPLAH OSBP OSBP2 OSBPL3 OSTF1 OTOP1 OTOP2 OTUD1 OTUD7A P2RX4 P2RY1 P4HTM PABPC5 PAG1 PAIP1 PAK2 PAK3 PAM PAPLN PARP16 PATJ PBXIP1 PCDH10 PCDH20 PCDH7 PCDHB11 PCDHB16 PCDHB2 PCDHB8 PCDHGB2 PCDHGC3 PCDHGC5 PCGF6 PCK2 PCM1 PCP2 PCSK5 PCSK6 PDCL PDE12 PDE2A PDE4DIP PDE5A PDE6C PDE9A PDHA1 PDIA2 PDIA4 PDZRN3 PEBP4 PEMT PFKL PGD PGK2 PGLYRP3 PGM2L1 PGPEP1 PHETA2 PHF19 PHF3 PI4KA PIAS1 PIGA PIK3C2A PIK3C3 PIK3CB PITPNB PITPNC1 PIWIL2 PKD1L2 PKNOX2 PLA2G2D PLA2G6 PLCB2 PLD1 PLD2 PLEKHA7 PLEKHA8 PLEKHG6 PLEKHM3 PLK1 PLK4 PLOD2 PLSCR4 PLXDC2 PLXNA3 PMM1 PNPLA8 PODXL2 POLE POLL PON3 POPDC1 POU4F2 PPARA PPARG PPARGC1A PPCS PPFIA1 PPFIBP2 PPHLN1 PPIP5K1 PPM1F PPM1G PPM1N PPP1R12B PPP1R1C PPP2R2B PPP3CB PPP6C PPP6R1 PRAMEF8 PRDM10 PRDM2 PRDX1 PRKAA1 PRKAG2 PRKAR2A PRKDC PRKG2 PRMT1 PRMT7 PROM1 PRPF4 PRPF40B PRPS1 PRR14 PRR15L PRR16 PRR33 PRR5L PRRC1 PRSS48 PSCA PSMA6 PSMA8 PSMB9 PSMD1 PSMD10 PSMD14 PSME4 PTBP2 PTCD2 PTCHD1 PTDSS1 PTEN PTGES2 PTH PTH1R PTK2 PTPN21 PTPN22 PTPN3 PTPN9 PTPRD PTPRG PTPRJ PTPRM PTPRN2 PTPRZ1 PUS10 QKI QRFP QRICH2 R3HDM1 RAB24 RAB2A RAB34 RAB38 RAB4A RAB5A RABEP1 RABGEF1 RAD1 RAD51AP2 RAF1 RAI2 RALGAPB RALGDS RANBP10 RANBP2 RAP2B RAPGEF4 RARA RASA1 RASEF RASGRP3 RASL11B RASSF1 RBBP4 RBBP6 RBL2 RBM10 RBM26 RBM34 RBM7 RCAN2 RCBTB2 RCOR3 REC8 RECQL4 REEP2 RELL1 RETREG2 RETREG3 REV1 RFX1 RFX8 RGL1 RGS16 RGS18 RGS3 RGS6 RGS7 RGS7BP RHOBTB3 RIC3 RIF1 RIMS2 RIMS3 RIOK3 RIPK1 RIPOR2 RIPPLY3 RMDN1 RMDN2 RMP64 RNF19B RNF225 ROBO2 ROBO4 RP1 RPE RPH3A RPL19 RPL31 RPL36A RPS6KA2 RPS6KA5 RPS6KB2 RPTOR RRP12 RRP1B RRP9 RSBN1 RSF1 RSPO2 RSRP1 RTL4 RTP3 RTTN RUBCN RUFY2 RUNDC3A RXFP1 RYBP RYK RYR2 RYR3 SACM1L SAFB2 SAG SALL3 SAMHD1 SATL1 SAXO6 SCAF1 SCAP SCFD1 SCG3 SCIN SCLT1 SCML2 SCNN1G SDK1 SDK2 SDSL SEC14L2 SEC14L5 SEC16B SEC61B SEL1L SELENON SEMA3A SEMA3C SENP2 SENP3 SENP6 SERPIND1 SERPINE1 SERPINI1 SERTAD1 SFI1 SFTPB SFTPD SGCE SGCG SGIP1 SGK1 SH2D4A SH3BGRL2 SH3BP1 SH3D19 SH3GL2 SH3KBP1 SH3YL1 SHANK3 SHD SHISA7 SHPRH SHROOM1 SIK1 SIX3 SIX5 SKAP1 SKIC3 SKIC8 SLAMF1 SLC11A1 SLC12A1 SLC12A3 SLC16A14 SLC18B1 SLC1A3 SLC1A5 SLC22A13 SLC22A23 SLC24A3 SLC25A1 SLC25A10 SLC25A12 SLC25A3 SLC25A4 SLC26A4 SLC26A5 SLC26A7 SLC30A6 SLC35E2B SLC35F1 SLC35F5 SLC38A12 SLC38A4 SLC38A9 SLC39A11 SLC44A5 SLC4A8 SLC51A SLC5A8 SLC6A11 SLC6A3 SLC7A11 SLC9A7 SLC9B1 SLCO1C1 SLIT1 SLIT2 SLIT3 SLITRK5 SMAD2 SMARCA5 SMARCE1 SMC4 SMC5 SMC6 SMCHD1 SMCO4 SMG1 SMIM10L1 SMIM14 SMPDL3A SNAP25 SNAPC1 SND1 SNRNP200 SNX14 SNX2 SNX27 SNX32 SNX9 SOCS4 SORBS1 SORBS2 SORCS1 SORCS2 SORCS3 SP140 SPACA6 SPART SPATA16 SPATA22 SPATA9 SPECC1 SPECC1L SPEG SPG11 SPI1 SPINT4 SPR SPRR2B SPTAN1 SPTB SPTLC2 SRP19 SRPX2 SRXN1 SSC4D SSR1 SSR4 SSRP1 ST18 ST6GALNAC2 ST8SIA3 STAC3 STAG1 STAG3 STAMBPL1 STARD13 STARD3 STARD3NL STARD4 STEAP3 STK11IP STXBP3 STXBP5L SUGT1 SULT1E1 SULT2A1 SULT6B1 SUZ12 SV2C SVEP1 SYAP1 SYBU SYCN SYCP1 SYCP2L SYN2 SYNE1 SYNE2 SYNJ1 SYT1 SYT13 SYT14 SYT17 SYT6 SYTL2 SYTL5 SZT2 TADA2A TAF4 TAGAP TAMM41 TANC1 TAOK3 TASOR TATDN1 TBC1D1 TBC1D12 TBC1D15 TBC1D22A TBC1D23 TBC1D2B TBC1D30 TBCK TBK1 TBL1X TBL3 TBP TBR1 TBX1 TBX15 TCHHL1 TCN2 TCP1 TCTN1 TDRD3 TDRD7 TENM1 TENM4 TENT2 TENT4B TERB1 TERB2 TERF2 TES TESC TESK2 TET1 TEX36 TFEC TFG TFR2 TFRC TG TGFBR1 TGM1 THAP11 THBS1 THBS4 THOC1 THOC2 THOP1 THPO THSD7B THUMPD1 TIAM2 TICRR TINAG TIPARP TKT TLL1 TLX3 TM2D3 TM7SF3 TMCC1 TMEM106C TMEM126B TMEM131 TMEM135 TMEM14A TMEM150C TMEM161B TMEM164 TMEM178B TMEM185A TMEM192 TMEM212 TMEM232 TMEM236 TMEM248 TMEM267 TMEM269 TMEM39A TMEM63A TMEM64 TMEM67 TMPRSS11D TMPRSS12 TMPRSS15 TMTC1 TMTC4 TNC TNFAIP2 TNFRSF1B TNFRSF8 TNFSF13 TNFSF13B TNIK TNPO3 TNRC6B TOGARAM1 TOP2A TOX3 TP53 TPD52L2 TPM1 TPP2 TPPP TPTE TRAF7 TRANK1 TRDN TRHR TRIM16 TRIM33 TRIM43B TRIM6 TRIML2 TRIO TRPC5 TRPM3 TRPM6 TRPM7 TRPV6 TSC2 TSHZ1 TSPAN18 TSPAN5 TSPYL1 TSSK3 TTC27 TTC28 TTC29 TTC3 TTC38 TTC7B TTLL4 TTLL8 TTN TUBB2A TUBGCP5 TUT4 TYW1 UBA1 UBA3 UBAC2 UBD UBE2E2 UBE3A UBFD1 UBL3 UBQLN1 UBR2 UBR4 UBTFL1 UBXN8 UGT1A10 UGT3A1 UHRF1 UNC119 UNC13A UNC13B UNC13C UNC5A UNC5C UNC5D UPF3B UPK2 UPK3A UPK3BL1 USH2A USP16 USP24 USP32 USP33 USP34 USP45 USP49 USP6NL USP9X UST UTP11 UTP18 UVRAG UXS1 VBP1 VEGFD VLDLR VMA21 VMP1 VPS13B VPS13D VPS37A VPS41 VRK1 VSIG10L VSIG2 VSTM4 VTI1A VWA1 VWA8 WASHC4 WDR11 WDR12 WDR3 WDR47 WDR48 WDR54 WDR62 WDR90 WEE2 WIF1 WNK1 WNK3 WNT5A WSB1 XAB2 XCR1 XIRP2 XKR4 XPNPEP1 XPO4 XRCC5 XRN1 YME1L1 YRDC YTHDC2 YWHAQ ZBTB11 ZBTB39 ZBTB7A ZC3H11A ZC3H12B ZC3H14 ZCCHC18 ZCCHC7 ZDBF2 ZDHHC15 ZDHHC20 ZEB1 ZFAND4 ZFHX2 ZFHX4 ZFP82 ZFPM2 ZFYVE19 ZFYVE26 ZIC3 ZMYM4 ZMYND8 ZNF106 ZNF148 ZNF235 ZNF414 ZNFX1 ZSWIM6 ZSWIM8 ZUP1 ZYG11A ZZEF1
Column: 41375_2021_1381_MOESM9_ESM.xlsx-Sheet1-Unnamed_36
Caption: than tracking clonal changes only by certain driver genes. For this, filtered SNVs (Table **S4**)  Suppl. Table 4

Paper: PMC8807396
